Source: Rummagene, which extracts columns of genes from supplementary tables. Genes are given as human symbols even where the study used another organism, and not in the table's order.

Genes (1973): AADAT, AAGAB, AAK1, AARS1, AATF, ABCC3, ABCC4, ABCC5, ABHD11, ABHD2, ABHD5, ABI1, ABLIM1, ACAA2, ACACA, ACADM, ACADVL, ACAT1, ACBD3, ACER3, ACHE, ACLY, ACO1, ACO2, ACOX1, ACP3, ACRBP, ACSL1, ACSL3, ACTB, ACTG1, ACTN1, ACTR1A, ACTR1B, ACTR2, ACTR3, ADAM10, ADAM15, ADAM9, ADAR, ADD1, ADD3, ADI1, ADIPOR1, ADK, ADM, ADRB2, ADRM1, ADSS2, ADTRP, AEN, AHCTF1, AHCY, AHNAK, AIFM1, AIG1, AK2, AKAP19, AKAP9, AKIRIN1, AKR1A1, AKR7A2, ALCAM, ALDH18A1, ALDH1A3, ALDH2, ALDH7A1, ALDH9A1, ALDOA, ALG2, ALOX12, ALOX15B, AMD1, AMPD2, AMZ2, ANAPC11, ANAPC5, ANK3, ANKRD10, ANKRD30A, ANLN, ANO6, ANTXR1, ANXA1, ANXA2, ANXA5, ANXA7, AP1AR, AP1M2, AP2B1, AP2M1, AP3D1, APEX1, APLP2, APMAP, APPL2, APRT, AQP3, AQR, AR, ARCN1, ARF1, ARF4, ARF5, ARFGAP3, ARFGEF3, ARFIP2, ARHGAP32, ARHGDIB, ARHGEF9, ARIH2, ARK2N, ARL1, ARL6IP1, ARL6IP5, ARMC1, ARMC8, ARMCX3, ARMCX6, ARPC1A, ARPC1B, ARPC2, ARPC3, ARPC5, ARRDC3, ASAP2, ASCC2, ASH1L, ATAD2, ATF2, ATF3, ATF4, ATL1, ATP1A1, ATP1B1, ATP2B1, ATP2C1, ATP5F1A, ATP5F1B, ATP5F1C, ATP5MC2, ATP5MC3, ATP5MG, ATP5PB, ATP5PD, ATP6AP1, ATP6AP2, ATP6V0A1, ATP6V0B, ATP6V0D1, ATP6V0E1, ATP6V0E2, ATP6V1A, ATP6V1D, ATP6V1E1, ATP6V1G1, ATP6V1H, ATR, ATRAID, ATRX, ATXN10, ATXN2, ATXN7L3B, AZGP1, AZI2, AZIN1, B2M, B4GALT3, BABAM2, BAG1, BAG4, BAIAP2L1, BAMBI, BBX, BCAP31, BCAS1, BCHE, BCKDK, BCLAF1, BCOR, BDH1, BDP1, BEX3, BFAR, BIN2, BIRC5, BIRC6, BLOC1S6, BLTP1, BLTP3B, BLVRA, BMS1, BNIP2, BNIP3, BPGM, BRAT1, BRD2, BRK1, BSG, BTBD10, BTG1, BTG2, BUB1, BUB1B, BUB3, BUD23, BZW1, BZW2, C11orf58, C1orf116, C2CD5, C6orf62, C6orf89, C9orf152, CA2, CABIN1, CACYBP, CALCOCO2, CALD1, CALM1, CALM2, CALM3, CALML5, CALR, CALU, CAMK2D, CAMK2G, CAND1, CANX, CAP1, CAPN2, CAPNS1, CAPRIN1, CAPZA1, CAPZA2, CAPZB, CASP3, CAT, CAVIN2, CBS, CBX1, CBX3, CBX5, CCAR1, CCDC12, CCDC47, CCDC86, CCL5, CCNA2, CCNB1, CCNB2, CCND1, CCND3, CCNG1, CCNI, CCNL1, CCP110, CCT2, CCT3, CCT4, CCT5, CCT6A, CCT7, CCT8, CD164, CD24, CD276, CD36, CD44, CD46, CD47, CD59, CD63, CD68, CD74, CD9, CDC20, CDC23, CDC50A, CDC6, CDC7, CDCA2, CDH1, CDH3, CDK10, CDK16, CDK6, CDKN1A, CDKN3, CDS2, CELF1, CENPF, CENPN, CENPU, CEP250, CEP85, CERCAM, CERS2, CES2, CFAP69, CFL1, CHAC1, CHCHD2, CHD2, CHD8, CHGB, CHID1, CHMP1B, CHORDC1, CHP1, CHRM1, CIAO1, CIAO2B, CIRBP, CKAP4, CKAP5, CKB, CKS2, CLCN3, CLDN12, CLDN3, CLDN4, CLDN5, CLDN7, CLEC1B, CLIC1, CLIC4, CLIP1, CLK1, CLNS1A, CLSTN1, CLTC, CLU, CMBL, CMPK1, CMTM5, CMTM6, CNBP, CNDP2, CNN3, CNOT1, CNP, CNPPD1, CNRIP1, CNST, CNTNAP2, COA3, COG4, COG5, COG7, COL2A1, COMT, COPA, COPB1, COPG1, COPS6, COPS7A, COPZ1, COQ4, CORO1C, COTL1, COX4I1, COX5A, COX6A1, COX6C, COX7A2L, COX7B, COX7C, COX8A, COXFA4, CPD, CPLX3, CPNE1, CPNE3, CRAT, CREB3L2, CREBBP, CREBZF, CRIP2, CRISP3, CROT, CRY1, CRYBA2, CS, CSDE1, CSE1L, CSNK1A1, CSNK2A1, CSRP1, CST3, CTDSPL, CTNNA1, CTNNB1, CTNND2, CTR9, CTSA, CTSB, CTSD, CTSL, CTTN, CUL1, CXADR, CXCL5, CYB561, CYB5R1, CYB5R3, CYC1, CYCS, CYFIP1, CYFIP2, CYP1B1, CYP51A1, DAB2, DAD1, DAP, DAP3, DARS2, DAZAP2, DBI, DBN1, DBNDD1, DBNL, DCAF1, DCAF11, DCAF12, DCAF13, DCAF16, DCAF5, DCTN1, DCTN2, DCTPP1, DCXR, DDB1, DDIT3, DDIT4, DDOST, DDX1, DDX17, DDX23, DDX24, DDX39A, DDX3X, DDX47, DDX5, DEGS1, DEK, DENR, DGCR2, DGKB, DGKD, DHCR24, DHCR7, DHRS3, DHX15, DHX8, DHX9, DIP2B, DIPK1A, DLD, DMXL1, DNA2, DNAJA1, DNAJA4, DNAJB1, DNAJB6, DNAJB9, DNAJC10, DNAJC12, DNAJC30, DNAJC8, DNMBP, DOCK2, DOLK, DPP7, DPYSL5, DSC3, DSP, DSTN, DUSP1, DUSP16, DUSP3, DYNC2I2, DYNLL1, DYNLRB1, DYNLT1, DYNLT3, E2F3, EBP, ECE1, ECH1, ECHS1, EDA2R, EDARADD, EEA1, EEF1A1, EEF1B2, EEF1D, EEF1G, EEF2, EEPD1, EFCAB14, EFNA1, EGR1, EHD3, EHF, EHMT1, EI24, EID1, EIF1, EIF1AX, EIF2AK1, EIF2AK2, EIF2AK4, EIF2B1, EIF2S1, EIF2S3, EIF3A, EIF3E, EIF3H, EIF3I, EIF3L, EIF4A2, EIF4A3, EIF4B, EIF4E, EIF4E2, EIF4EBP1, EIF4EBP2, EIF4G1, EIF4G2, EIF4G3, EIF4H, EIF5B, ELAC2, ELAPOR1, ELF3, ELOVL1, ELOVL5, ELOVL7, ELP2, EMC1, EMC3, EMC4, EMC8, ENDOD1, ENDOV, ENO1, ENPP5, ENTPD6, EP300, EPCAM, EPHX2, EPM2AIP1, EPS8, ERBB3, ERGIC3, ERP29, ESAM, ESRP1, ESYT1, ETFA, ETV1, EWSR1, EXOSC4, EZR, F11R, F13A1, F2R, F5, FADS2, FAF2, FAHD1, FAM120A, FAM120AOS, FAM234A, FAM32A, FASN, FASTK, FAT1, FAU, FAXDC2, FBP1, FBXO21, FBXO42, FBXO48, FBXO7, FBXW2, FBXW4, FCER1G, FCGR2A, FDFT1, FDPS, FERMT3, FGFR1, FIBP, FKBP1A, FKBP3, FKBP4, FKBP5, FLII, FLNA, FLNB, FMOD, FNBP1L, FOCAD, FOLH1, FOS, FOSL2, FOXO3, FOXRED2, FPGS, FRMD4B, FSTL1, FTH1, FTL, FXYD3, FYTTD1, G3BP1, GAA, GABARAP, GABARAPL1, GABARAPL2, GABPA, GADD45B, GALNT1, GALNT11, GALNT7, GAPDH, GAS2L3, GASK1B, GBA2, GBF1, GCC1, GDAP2, GDE1, GDF15, GDI1, GDI2, GFI1B, GFPT1, GGCT, GHITM, GLB1L2, GLO1, GLT8D1, GLUD1, GLUL, GMFB, GMNN, GMPR, GNAI3, GNAS, GNG11, GNG4, GNL3, GNMT, GNPTAB, GOLGA4, GOLM1, GOLM2, GORASP2, GOT1, GOT2, GP1BA, GP2, GP9, GPAT4, GPBP1, GPD2, GPI, GPX1, GPX4, GRAP2, GRB2, GREM1, GRHPR, GRN, GSN, GSS, GTF3A, GUCY1A1, GUCY1B1, GUF1, GUK1, H1-0, H2AC6, H2AJ, H2AZ1, H2BC12, H2BC21, H3-3B, H4C3, HACD3, HADHA, HADHB, HBD, HBG1, HBG2, HBP1, HDAC2, HDAC3, HDAC6, HDLBP, HECTD4, HELZ, HERC1, HERC2, HERPUD1, HGD, HIBADH, HID1, HIF1AN, HIGD1A, HINT1, HIP1R, HIPK2, HJURP, HK1, HLA-A, HLA-B, HLA-C, HLA-DRA, HLA-DRB1, HLA-E, HLTF, HMBOX1, HMCES, HMGB1, HMGB2, HMGCR, HMGCS1, HMGCS2, HMGN1, HMGN2, HMGXB3, HNRNPA2B1, HNRNPA3, HNRNPC, HNRNPDL, HNRNPF, HNRNPH1, HNRNPK, HNRNPM, HNRNPR, HNRNPU, HOOK3, HOXB13, HP1BP3, HPGD, HPSE, HSBP1, HSD17B10, HSD17B12, HSP90AA1, HSP90AB1, HSP90B1, HSPA1A, HSPA4, HSPA5, HSPA8, HSPA9, HSPB1, HSPD1, HSPH1, HUS1, HUWE1, IARS1, IARS2, ICA1, ID2, IDH1, IDH2, IDH3B, IDI1, IER2, IFITM2, IFRD1, IFT122, IFT22, IFT57, IGLL1, IGSF9, ILF2, ILF3, ILK, IMMT, IMP3, IMPDH1, IMPDH2, INA, INKA2, INSIG1, INTS1, INTS10, INTS11, IP6K2, IPO9, IQGAP1, IQGAP2, IRAK2, IRF2BP2, IRF6, IRF9, ISG15, ISOC1, IST1, ITGA2B, ITGB1, ITGB1BP1, ITGB3, ITGB5, ITM2B, IVNS1ABP, JADE1, JPT1, JUN, JUNB, JUP, KANSL3, KAT2A, KAT7, KBTBD11, KCTD20, KCTD7, KCTD9, KDELR2, KDM5A, KDM5B, KDM5C, KIAA0753, KIAA1191, KIAA1217, KIF20A, KIF21A, KIF22, KIF2A, KIF5B, KIF5C, KIFBP, KLF10, KLF4, KLF6, KLHDC3, KLHL12, KLHL7, KLHL9, KLK1, KLK2, KLK3, KMT2C, KMT2E, KPNA2, KPNB1, KRAS, KRT18, KRT19, KRT8, LAMC1, LAMP2, LAMTOR1, LAMTOR3, LAPTM4A, LAPTM4B, LAPTM5, LAS1L, LAT, LBH, LBR, LCP1, LDHA, LDHB, LDLR, LENG8, LEPROT, LIG3, LIMA1, LIMS1, LITAF, LMAN1, LMAN2, LMNA, LMO7, LONP2, LONRF1, LRATD2, LRBA, LRIG1, LRPPRC, LRRC58, LRRC8A, LRRC8D, LRRFIP1, LRRN3, LSM12, LSM4, LTA4H, LTAP1, LTBP1, LTBR, LUC7L3, LUZP2, LY6G6F, LYPLA1, MACIR, MAFB, MAFF, MAGED1, MAGED2, MAML3, MAN2B1, MAOA, MAP1LC3B, MAP2, MAP2K3, MAP3K13, MAP4, MAP4K2, MAPK1IP1L, MAPRE1, MAPRE2, MARCHF2, MARCHF6, MARCHF7, MARCKSL1, MAST2, MAT2A, MATR3, MBNL1, MBNL2, MCCC2, MCL1, MCM2, MCM4, MCM5, MCM7, MDH1, MDH2, MDK, MDM2, MED15, MED16, MED8, MELK, METAP2, MFN2, MFSD1, MGAT1, MGLL, MGST1, MGST2, MGST3, MIA3, MIEN1, MIMS2, MKLN1, MKRN1, MLEC, MLF2, MLLT11, MLPH, MMAB, MMD, MMRN1, MMS19, MOB1B, MORF4L1, MORF4L2, MPC2, MPIG6B, MPL, MPO, MPP1, MPV17, MPZL1, MRFAP1, MRFAP1L1, MRM2, MROH2A, MRPL13, MRPL15, MRPL19, MRPL3, MRPL37, MRPL39, MRPL49, MRPL51, MRPL57, MRPS27, MRPS35, MSH6, MSMB, MSMO1, MSN, MT2A, MTARC1, MTCH1, MTCH2, MTDH, MTHFD1, MTHFD2, MTMR2, MUC6, MVD, MVK, MXD1, MYADM, MYBPC1, MYC, MYD88, MYH9, MYL12A, MYL12B, MYL6, MYLK, MYO15B, MYO1B, MYO1C, NAA15, NAA50, NAAA, NACA, NAGA, NAMPT, NANS, NAP1L1, NAP1L4, NARF, NARS1, NAV1, NAXE, NCAPD2, NCAPH2, NCBP2, NCBP2AS2, NCKAP1, NCOA2, NCOA4, NCOA7, NDC1, NDC80, NDRG3, NDST1, NDUFA10, NDUFA5, NDUFA9, NDUFB11, NDUFB4, NDUFS1, NDUFS2, NDUFV1, NDUFV2, NECAP1, NEDD4L, NEFH, NEIL3, NELFCD, NEU1, NFE2, NFE2L2, NFIB, NFKBIA, NFKBIZ, NGRN, NHERF1, NHP2, NINJ1, NIPA2, NIPSNAP2, NKIRAS2, NKX3-1, NMD3, NME4, NOC2L, NOL3, NOL6, NOLC1, NONO, NOP16, NOP56, NOP58, NPLOC4, NPM1, NPNT, NR4A1, NRBP1, NRDC, NRIP1, NRIP3, NRSN2, NSD3, NSF, NSFL1C, NSMAF, NSUN2, NT5C2, NT5C3A, NT5DC3, NUCB2, NUCKS1, NUCLEOLIN, NUDC, NUDT21, NUMA1, NUP205, NUP50, NUP93, NUP98, NUPR1, NUSAP1, NXF1, OAT, OAZ1, OAZ2, OCRL, ODC1, OGDH, OGT, OR51E1, OR51E2, ORM2, OS9, OSBP, OSBP2, OSBPL9, OSER1, OSGIN2, OTUB1, OXA1L, OXSR1, P4HB, PA2G4, PABPC1, PADI2, PADI4, PAICS, PAIP2, PALLD, PAPOLA, PAPOLG, PARK7, PARP1, PBRM1, PCBP1, PCIF1, PCLAF, PCMT1, PCMTD2, PCNA, PCSK6, PCYOX1, PDCD11, PDCD4, PDCD6IP, PDE12, PDE4DIP, PDE7A, PDHA1, PDHB, PDIA3, PDIA4, PDIA6, PDLIM1, PDLIM3, PDLIM5, PDXDC1, PEBP1, PEG10, PERP, PEX19, PF4, PF4V1, PFDN1, PFKL, PFKM, PFN1, PFN2, PGAM1, PGC, PGD, PGGHG, PGK1, PGRMC1, PHB1, PHB2, PHF6, PHGDH, PHKB, PHLDA2, PHPT1, PHTF2, PHYH, PIEZO1, PIGT, PIGW, PIK3IP1, PIP4K2A, PIP4P2, PISD, PITRM1, PJA2, PKIB, PKM, PLA2G7, PLBD2, PLCG1, PLEK, PLEKHB2, PLEKHG2, PLK1, PLK2, PLOD3, PLPP1, PLPP5, PLXNB2, PMPCB, PMVK, PNMA1, PNN, PNP, PNRC2, POLD1, POLD2, POLDIP3, POLE3, POLR2A, POLR2L, POR, POTEE, PPA1, PPBP, PPCS, PPFIA2, PPHLN1, PPIA, PPIL2, PPM1A, PPME1, PPP1CA, PPP1CB, PPP1R12B, PPP1R15A, PPP1R15B, PPP1R1B, PPP1R9A, PPP2CA, PPP2R1A, PPP3CA, PPP4R1, PPP4R3A, PPP4R3B, PPP6C, PPP6R3, PRC1, PRDX1, PRDX2, PRDX3, PRDX4, PRDX5, PRDX6, PREPL, PRKAA1, PRKAR1A, PRKAR2B, PRKDC, PRNP, PROS1, PRPF38B, PRPF4, PRPF40A, PRPF6, PRPF8, PRPS2, PRSS23, PRSS8, PRXL2A, PSAP, PSAT1, PSD3, PSMA1, PSMA2, PSMA6, PSMA7, PSMB1, PSMB3, PSMB4, PSMB5, PSMC1, PSMC2, PSMC4, PSMD1, PSMD11, PSMD12, PSMD13, PSMD2, PSMD6, PSME1, PSME4, PSMF1, PSTPIP2, PTGES3, PTGS1, PTK2, PTMA, PTP4A1, PTP4A2, PTPN12, PTPN18, PTPRF, PTPRN2, PTTG1, PTTG1IP, PUM1, PWWP2A, PXDN, PYCR1, PYGB, PYGL, QRICH1, RAB10, RAB11A, RAB11FIP1, RAB14, RAB1A, RAB1B, RAB27B, RAB2A, RAB30, RAB31, RAB37, RAB4A, RAB5B, RAB6A, RAB7A, RABGAP1L, RAC1, RACK1, RAD21, RAE1, RAF1, RAN, RANGAP1, RAP1B, RASSF1, RB1CC1, RBBP4, RBBP5, RBBP7, RBM10, RBM23, RBM3, RBM39, RBM47, RBM8A, RBMX, RCN1, RDH11, REEP5, RERE, RET, RFC2, RGS10, RGS18, RHBDD2, RHOA, RHOB, RHOC, RIC8A, RICTOR, RIF1, RIOK3, RIPK2, RIPK4, RMDN1, RNF10, RNF103, RNF11, RNF130, RNF144B, RNF20, RNF40, RNF7, RNH1, RNPS1, RORC, RPA1, RPA2, RPL10, RPL10A, RPL11, RPL12, RPL13, RPL14, RPL15, RPL18, RPL18A, RPL19, RPL22, RPL23, RPL23A, RPL24, RPL26, RPL27A, RPL29, RPL3, RPL30, RPL31, RPL32, RPL34, RPL35, RPL35A, RPL36, RPL36AL, RPL37, RPL37A, RPL38, RPL39, RPL4, RPL41, RPL5, RPL6, RPL7, RPL7A, RPL8, RPL9, RPLP0, RPLP1, RPLP2, RPN1, RPN2, RPS11, RPS12, RPS13, RPS14, RPS15, RPS15A, RPS16, RPS18, RPS19, RPS2, RPS20, RPS23, RPS24, RPS25, RPS27, RPS28, RPS29, RPS3, RPS3A, RPS4X, RPS5, RPS6, RPS7, RPS8, RPS9, RPSA, RRAGB, RRM1, RSL1D1, RSPRY1, RSRC2, RSU1, RTCB, RTF2, RTN3, RTN4, RUFY1, RUVBL1, RUVBL2, S100A10, SACM1L, SAE1, SAP18, SAPCD2, SAR1A, SAR1B, SARAF, SART3, SAT1, SBDS, SBNO1, SC5D, SCAMP3, SCARB2, SCCPDH, SCD, SCFD1, SCG2, SCG3, SCIN, SCOC, SCP2, SCYL2, SDC1, SDC2, SDCBP, SDHA, SDHD, SEC14L1, SEC22B, SEC23B, SEC24B, SEC24C, SEC31A, SEC61A1, SELENBP1, SELENOT, SELENOW, SELL, SELP, SEMA3C, SEPTIN11, SEPTIN7, SERBP1, SERF2, SERINC1, SERINC3, SERINC5, SERP1, SERPINB1, SERPINB6, SERPINI1, SESN1, SET, SETD2, SETD7, SETX, SF3B1, SF3B3, SGMS1, SGSM3, SH3BGRL, SH3BGRL2, SH3BGRL3, SH3BP5L, SH3RF1, SHISA5, SHMT2, SIAE, SIGMAR1, SINHCAF, SIRAL2, SIX1, SKIC3, SKP1, SLA2, SLC11A2, SLC12A2, SLC16A1, SLC16A14, SLC18B1, SLC19A2, SLC1A5, SLC25A1, SLC25A17, SLC25A26, SLC25A3, SLC25A39, SLC25A4, SLC25A5, SLC29A1, SLC2A10, SLC30A4, SLC30A9, SLC33A2, SLC35A4, SLC37A1, SLC37A3, SLC38A1, SLC38A2, SLC39A1, SLC39A6, SLC39A9, SLC3A2, SLC40A1, SLC44A2, SLC44A4, SLC45A3, SLC50A1, SLC6A14, SLC7A8, SLU7, SMARCA1, SMARCA5, SMARCC1, SMARCE1, SMC1A, SMCHD1, SMG5, SMG7, SMIM3, SMOX, SMS, SMTN, SNAP23, SNAPIN, SNCA, SND1, SNN, SNRNP200, SNRPB, SNW1, SNX13, SNX17, SNX27, SNX6, SOAT1, SOCS4, SOCS6, SOD1, SOD2, SORBS2, SORD, SOSTDC1, SOX4, SP3, SPAG5, SPARC, SPATA20, SPCS1, SPCS2, SPDEF, SPG11, SPG7, SPIN1, SPINT1, SPINT2, SPOCK1, SPON2, SPTAN1, SPTBN1, SQLE, SQOR, SQSTM1, SRA1, SRD5A1, SREBF2, SRGN, SRP14, SRP54, SRP9, SRPK2, SRPRA, SRPRB, SRRM2, SRRT, SRSF1, SRSF10, SRSF2, SRSF3, SRSF5, SRSF6, SRSF7, SS18, SSR1, SSR2, ST13, ST6GAL1, STARD10, STARD7, STAT1, STAT3, STAU1, STC2, STEAP1, STEAP2, STIM1, STIP1, STK11IP, STK35, STMN1, STOM, STOML2, STRAP, STT3A, STX7, STXBP2, STXBP5L, STYK1, SUB1, SUCLG1, SUCLG2, SUDS3, SULT1C4, SUMF1, SUPT5H, SURF1, SURF4, SYBU, SYCP2, SYNE2, SYNGR2, SYNRG, SYPL1, TACC2, TACSTD2, TADA3, TAF2, TAF7, TAGLN2, TALDO1, TAPBP, TARDBP, TARP, TARS1, TAX1BP1, TBC1D8, TBCB, TBCC, TBL1XR1, TBL2, TBL3, TBX3, TC2N, TCEA1, TCERG1, TCP1, TCTA, TDRKH, TECR, TERF2IP, TES, TET2, TEX264, TF, TFG, TFPI, TFRC, TGOLN2, THADA, THBS1, THRAP3, TIMELESS, TIMM23, TIMMDC1, TIMP1, TINF2, TK1, TKT, TLK1, TLN1, TM4SF1, TM7SF2, TM7SF3, TM9SF2, TM9SF3, TMBIM1, TMBIM4, TMBIM6, TMC5, TMCO1, TMED10, TMED2, TMED3, TMED4, TMEFF2, TMEM106C, TMEM140, TMEM14B, TMEM178B, TMEM184C, TMEM219, TMEM230, TMEM231, TMEM248, TMEM254, TMEM40, TMEM43, TMEM45B, TMEM50A, TMEM59, TMEM87A, TMEM9, TMPO, TMPRSS2, TMSB10, TMSB4X, TMX4, TNFSF10, TNPO3, TOB1, TOGARAM1, TOMM20, TOP2A, TP53I11, TPCN1, TPD52, TPI1, TPM1, TPM3, TPM4, TPP1, TPR, TPST2, TPX2, TRAFD1, TRAK2, TRAM1, TRAP1, TREML1, TRIB1, TRIB3, TRIM35, TRIM44, TRMT1L, TRPM4, TRPV6, TRUB2, TSC2, TSC22D1, TSC22D3, TSFM, TSN, TSPAN1, TSPAN13, TSPAN15, TSPAN19, TSPAN7, TSPAN8, TSPO, TSPYL1, TSPYL2, TSPYL4, TSR2, TSTD1, TTC3, TUBA1A, TUBA1B, TUBA1C, TUBA4A, TUBA8, TUBB, TUBB1, TUBB3, TUBB4B, TUBG1, TUFM, TUFT1, TUG1, TUSC3, TWF1, TXN2, TXNIP, TXNRD1, TYK2, UBA1, UBAP1, UBAP2L, UBB, UBC, UBE2C, UBE2D3, UBE2D4, UBE2G1, UBE2L3, UBE2N, UBE2QL1, UBE2T, UBE2V2, UBE3C, UBE4A, UBL4A, UBQLN2, UBXN4, UCKL1, UFC1, UGDH, UHMK1, UMPS, UNC13B, UQCC4, UQCR10, UQCR11, UQCRC1, UQCRC2, UQCRFS1, UQCRH, URGCP, USP11, USP15, USP32, USP46, USP47, USP54, USP9X, USP9Y, UTP6, UTRN, UVRAG, VAMP1, VAPA, VCL, VCP, VDAC1, VDAC2, VDAC3, VEZF1, VEZT, VIM, VMA21, VMP1, VPS11, VPS18, VPS25, VPS28, VPS35, VPS37A, VPS4A, VPS51, WAC, WARS1, WASL, WBP2, WDHD1, WDR1, WDR13, WDR20, WDR3, WDR44, WDR45B, WDR48, WDR6, WDR62, WEE1, WNT5B, WSB1, WSB2, XBP1, XPNPEP1, XPO1, XPO5, XPOT, XRCC5, XRCC6, XRN2, YARS1, YIF1A, YPEL5, YWHAE, YWHAH, YWHAQ, YWHAZ, YY1AP1, ZBTB10, ZBTB16, ZC3HAV1, ZCCHC8, ZDHHC13, ZFAND5, ZFAND6, ZFHX4, ZFP36, ZFR, ZGRF1, ZHX1, ZKSCAN1, ZMPSTE24, ZMYND10, ZMYND11, ZMYND8, ZNF142, ZNF185, ZNF207, ZNF24, ZNF268, ZNF44, ZNF622, ZNF680, ZNF706, ZNF714, ZNF791, ZNFX1, ZWINT, ZYX
Column: 41467_2024_55140_MOESM10_ESM.xlsx-Figure_7A-GU-1_Genes_log10_RPM_1

Genes (1939): AAK1, AAMP, AARS1, ABCA2, ABCB6, ABCB9, ABCC1, ABCC3, ABCC5, ABCC9, ABHD11, ABHD16A, ABHD2, ABHD4, ABI1, ABLIM3, ACADVL, ACLY, ACP1, ACP3, ACRBP, ACSL1, ACSL3, ACTB, ACTG1, ACTN1, ACTR1A, ACTR2, ACTR3, ADAM10, ADAM11, ADAM15, ADAM9, ADAMTS1, ADAP1, ADAR, ADD3, ADI1, ADIPOR1, ADM, ADNP, ADPRS, AEN, AFP, AFTPH, AGAP3, AGPS, AGR2, AGT, AHNAK, AIDA, AIG1, AK2, AK3, AK4, AKAP19, AKAP9, AKIRIN1, AKT3, ALCAM, ALDH1A3, ALDH2, ALDH3A2, ALDOA, ALOX12, ALPK1, AMD1, AMOTL2, AMPD2, ANAPC5, ANK2, ANKH, ANKRD10, ANKRD12, ANKRD30A, ANKRD36, ANKRD36B, ANO6, ANP32B, ANPEP, ANXA1, ANXA11, ANXA2, ANXA5, ANXA7, AP2B1, AP2M1, AP3D1, AP3M1, AP5Z1, APEH, APLP2, APMAP, APOD, APOL2, APOL3, APOL6, APPL2, AQP3, AQR, ARAP1, ARAP2, ARCN1, ARF1, ARF4, ARFGAP3, ARFGEF3, ARHGAP18, ARHGAP28, ARHGAP45, ARHGAP5, ARHGAP6, ARHGDIB, ARHGEF38, ARID1A, ARID5B, ARL1, ARL6IP1, ARL6IP5, ARL8B, ARMCX3, ARMCX6, ARNT, ARPC1A, ARPC1B, ARPC2, ARPC3, ARPC5, ARPP19, ARRDC3, ASAH1, ASAP2, ASCC2, ASNS, ASPH, ASS1, ATAD2, ATAD3B, ATF3, ATF4, ATG12, ATG5, ATP11A, ATP13A1, ATP1B1, ATP2B1, ATP2C1, ATP5F1A, ATP5F1B, ATP5F1C, ATP5MC2, ATP6AP1, ATP6V0A1, ATP6V0B, ATP6V0E1, ATP6V1E1, ATP8B1, ATP9A, ATXN10, ATXN7L2, ATXN7L3B, AZGP1, AZIN1, B2M, B3GNT5, BAG3, BAIAP2L1, BAZ1B, BAZ2A, BAZ2B, BBLN, BCAP31, BCKDHA, BCL2L13, BCL6, BCLAF1, BCOR, BDP1, BEX3, BHLHA15, BICD2, BIN2, BIRC2, BIRC3, BLTP3B, BLVRB, BMPR2, BOD1L1, BRD2, BRD9, BRF1, BRK1, BRMS1, BSDC1, BSG, BTF3, BTG1, BTG2, BTN3A1, BUB3, BZW1, C12orf57, C12orf76, C19orf53, C1orf116, C1orf198, C2orf68, C3orf52, C6orf62, CA2, CACUL1, CACYBP, CALCOCO1, CALCOCO2, CALD1, CALM1, CALM2, CALM3, CALR, CALU, CAMK2N1, CANX, CAP1, CAPN1, CAPN2, CAPRIN1, CAPZA2, CARMIL3, CASP4, CASP7, CASZ1, CAT, CATSPERT, CAVIN2, CBR4, CBS, CCDC12, CCDC47, CCDC50, CCDC92, CCL2, CCL5, CCN1, CCN2, CCND1, CCND3, CCNG1, CCNH, CCNI, CCNL1, CCNL2, CCT2, CCT3, CCT5, CCT6B, CCT7, CCT8, CD163L1, CD164, CD226, CD24, CD2AP, CD36, CD44, CD46, CD47, CD55, CD59, CD63, CD68, CD69, CD74, CD84, CD9, CDC16, CDC37, CDC42, CDC42BPA, CDC42EP2, CDC42EP3, CDC42SE2, CDC50A, CDH1, CDK17, CDK5RAP1, CDK5RAP3, CDK6, CDKN1A, CDKN2B, CDKN2D, CEACAM5, CEBPD, CEMIP, CEMIP2, CEP350, CEP41, CEP95, CERS2, CFAP69, CFB, CFL1, CFLAR, CGGBP1, CGN, CHD6, CHD9, CHDH, CHP1, CIAO3, CIB1, CIC, CIRBP, CKB, CLCN3, CLCN6, CLDN1, CLDN12, CLDN3, CLDN4, CLDN5, CLDN7, CLEC1B, CLIC1, CLIC4, CLINT1, CLIP1, CLK1, CLMN, CLSTN2, CLTB, CLTC, CLU, CMPK1, CMTM5, CMTM6, CNBP, CNDP2, CNN2, CNN3, CNOT7, CNST, CNTN5, COBLL1, COL9A2, COMMD5, COMT, COPA, COPB1, COPB2, COPE, COPG1, CORO1B, CORO1C, CORO7, COTL1, COX7A2, COX7A2L, COX7C, COXFA4, CPE, CPED1, CPNE1, CPNE4, CPS1, CRACR2B, CRAT, CREB3, CREBBP, CRISP3, CRTAP, CSDE1, CSGALNACT1, CSNK1A1, CSNK1G3, CSRP1, CST3, CTBP2, CTNNA1, CTNNB1, CTNNBL1, CTSA, CTSD, CTTN, CUL9, CWC15, CWC25, CWH43, CXADR, CXCL10, CXCL5, CYB561, CYB5A, CYB5R1, CYB5R3, CYC1, CYCS, CYFIP1, CYP51A1, CYSLTR2, CYTH2, DAAM1, DAB2, DAGLB, DAP, DAP3, DAPK2, DAPK3, DAPP1, DAZAP2, DCTN2, DCUN1D1, DCXR, DDOST, DDR1, DDX17, DDX23, DDX24, DDX39A, DDX3X, DDX47, DDX5, DDX56, DECR2, DEDD, DERA, DESI1, DHCR24, DHCR7, DHRS13, DHRS3, DHRS7, DIAPH1, DIAPH2, DICER1, DIP2A, DKK2, DLL4, DMTF1, DMXL2, DNAH14, DNAJA1, DNAJA2, DNAJB1, DNAJB6, DNAJB9, DNAJC3, DNASE1L3, DNM1L, DOK2, DOLK, DPH7, DSG2, DSP, DST, DSTN, DTX3L, DUSP1, DUSP16, DUSP3, DUSP5, DYNC1H1, DYNLL1, DYNLT1, EAPP, ECD, ECE1, ECH1, ECHDC2, EDF1, EDN1, EEF1A1, EEF1B2, EEF1D, EEF1G, EEF2, EFCAB14, EFNA1, EGR1, EHD3, EHD4, EIF1, EIF1AX, EIF2AK1, EIF2S2, EIF3A, EIF3D, EIF3E, EIF3I, EIF3L, EIF4A2, EIF4A3, EIF4B, EIF4G1, EIF4G2, EIF4H, EIF5, ELAPOR1, ELF3, ELMO2, ELOVL1, ELOVL5, ELOVL7, ELP1, ELP2, EMB, EMC3, EMP2, ENDOD1, ENO1, ENO2, ENPP4, ENPP5, ENSA, EPAS1, EPC2, EPCAM, EPS8L2, ERCC1, ERGIC3, ERP44, ERRFI1, ESAM, ESRP1, ESYT1, ETFA, ETFBKMT, ETNK1, EWSR1, EXOC6, EXOSC10, EZR, F11R, F13A1, F2R, F2RL1, FABP5, FAF2, FAM114A1, FAM120B, FAM161A, FAM162A, FAM193B, FAM228B, FAM32A, FAM43A, FAM53C, FANCD2, FARSA, FAS, FAXDC2, FBXL2, FBXL4, FBXL5, FBXO32, FBXO42, FBXO47, FBXO7, FBXW11, FBXW5, FCER1G, FCGR2A, FDFT1, FEM1C, FERMT3, FGFRL1, FHL1, FHL2, FKBP14, FKBP1A, FKBP4, FKBP5, FLAD1, FLII, FLNA, FLNB, FLOT1, FMOD, FNBP1L, FNBP4, FNDC3B, FNTA, FOLH1, FOS, FOSB, FOXP1, FRMD4B, FRYL, FSTL1, FSTL3, FTH1, FTL, FUT1, FXYD3, FYB1, FZD4, G3BP1, GABARAP, GABARAPL1, GADD45B, GALNT7, GAPDH, GATA2, GATAD2A, GBP1, GCC2, GCN1, GDF15, GDI1, GDI2, GFI1B, GFPT1, GFUS, GHITM, GIGYF2, GLO1, GLRX3, GLUL, GMEB1, GMPPB, GMPR, GNAI3, GNAQ, GNAS, GNAZ, GNG11, GNL3, GOLGA4, GOLGB1, GOLM1, GOLPH3, GOLPH3L, GOSR1, GOT1, GOT2, GP2, GP6, GP9, GPAA1, GPBP1, GPI, GPR108, GPR143, GPR62, GPS1, GPSM2, GPT2, GPX1, GPX3, GPX4, GRAMD1A, GRAP2, GRB2, GRN, GSN, GSPT1, GSTO1, GTPBP10, GTPBP2, GUCY1A1, GUCY1B1, GUK1, GULP1, GYG1, H1-0, H2AC6, H2AJ, H2BC12, H2BC21, H3-3B, H4C3, HACD1, HACD3, HADHB, HAX1, HBA1, HBA2, HBB, HBD, HBP1, HCFC1, HDAC1, HDLBP, HEATR3, HECTD1, HEMGN, HERC1, HERPUD1, HGD, HINT2, HIVEP1, HK1, HLA-A, HLA-B, HLA-C, HLA-DMA, HLA-DMB, HLA-DPA1, HLA-DRA, HLA-DRB1, HLA-E, HLA-F, HM13, HMGB1, HMGCR, HMGN1, HMGN2, HNRNPA2B1, HNRNPC, HNRNPF, HNRNPH1, HNRNPH3, HNRNPK, HNRNPM, HNRNPU, HOXB13, HPN, HPS6, HSD17B4, HSP90AA1, HSP90AB1, HSP90B1, HSPA13, HSPA1A, HSPA1B, HSPA5, HSPA8, HSPA9, HSPB1, HSPB8, HSPD1, HTRA3, HUWE1, IARS1, IBTK, ICAM1, ID1, ID2, ID3, IDH1, IDH2, IDO1, IDS, IER2, IFI27, IFI30, IFIH1, IFITM3, IFNGR1, IFNGR2, IFRD1, IFT122, IFT57, IFT81, IGFBP7, IGSF6, IKBKG, IL1RAP, IL2RG, IL32, IL6R, IL6ST, ILDR1, ILF2, ILK, IMMT, IMPDH2, INF2, ING4, INO80, INPP5K, INSIG1, INSIG2, INTS11, IPO4, IQSEC1, IRAK2, IRF1, IRF6, ISCU, ISG20, ITGA2B, ITGA5, ITGAV, ITGB1, ITGB2, ITGB3, ITGB5, ITM2A, ITM2B, ITPKC, ITPRID2, JAG1, JAK1, JAM3, JTB, JUN, JUNB, JUP, KAT6A, KCNK16, KCNQ1, KCTD10, KCTD20, KDELR2, KDM6A, KEAP1, KGD4, KIAA0040, KIAA0319L, KIAA1191, KIAA1210, KIF2A, KIF5B, KLC1, KLF10, KLF6, KLHDC3, KLK2, KLK3, KLK4, KMT2A, KMT2C, KMT2E, KPNA1, KPNA2, KRT13, KRT18, KRT19, KRT75, KRT8, KRT80, KRTCAP2, LACTB2, LAMA3, LAMP2, LAPTM5, LARP4, LARS1, LASP1, LAT, LCA5, LCP1, LDHA, LDHB, LDLR, LDLRAP1, LEPROT, LGALS3BP, LGALSL, LIMCH1, LIMS1, LIPA, LITAF, LMAN2, LMNA, LNPEP, LPP, LPXN, LRP1, LRP6, LRPAP1, LRRC1, LRRC41, LRRC9, LRRFIP1, LRRFIP2, LRSAM1, LSR, LTA4H, LTAP1, LTBP1, LTN1, LUC7L3, MACIR, MAFF, MAGED1, MAGED2, MAL2, MAN2B1, MAP1B, MAP1LC3B, MAP2K3, MAP3K14, MAP3K7CL, MAP4, MAP7, MAPK1IP1L, MAPK4, MAPRE1, MAPRE2, MARCHF2, MARCHF5, MARCHF6, MARCKSL1, MAT2A, MATR3, MAX, MBNL1, MBOAT2, MBP, MCFD2, MCL1, MCM3, MCM7, MDH2, MDK, MEAF6, MED1, MEF2C, MEP1A, MEPCE, METTL22, METTL26, METTL9, MFAP3L, MFN2, MFSD1, MGAT1, MGAT4B, MGLL, MGST1, MIA3, MID1, MIDEAS, MIGA2, MINDY2, MINPP1, MIPEP, MKNK2, MKRN1, MLF2, MLH3, MLPH, MLST8, MMD, MMP10, MMRN1, MOB3C, MORF4L1, MORF4L2, MPC2, MPIG6B, MPL, MPP1, MPZL1, MRFAP1, MS4A2, MSMB, MSMO1, MSN, MSRB3, MST1, MST1R, MT2A, MTF2, MTRR, MTURN, MUC5AC, MUCL3, MVP, MXD4, MYADM, MYC, MYH14, MYH9, MYL12A, MYL12B, MYL6, MYL9, MYLK, MYO10, MYO1C, MYO1E, MYO5B, MYO6, N4BP2L1, N4BP2L2, NAA10, NACA, NADK2, NAMPT, NAP1L1, NAP1L4, NAPG, NARS1, NCAPH2, NCOA4, NCOA7, NCOR1, NDOR1, NDRG1, NDUFA1, NDUFA11, NDUFA12, NDUFAF3, NDUFB4, NDUFS2, NDUFS5, NDUFS6, NDUFV2, NEB, NECTIN2, NEDD1, NEDD4L, NEDD9, NEFL, NET1, NEU1, NEURL3, NFE2, NFIC, NFKB1, NFKBIA, NFKBIZ, NFXL1, NHEJ1, NHSL3, NIBAN1, NIPSNAP2, NKTR, NKX3-1, NLRC5, NME3, NOL12, NOL7, NOLC1, NONO, NOSIP, NPAT, NPM1, NPY, NR4A1, NRBP1, NRDC, NRP1, NSF, NT5C2, NT5C3A, NT5C3B, NTN4, NUAK2, NUB1, NUCLEOLIN, NUDC, NUDCD2, NUDT7, NUMA1, NUMB, NUP107, NUP50, NUPR1, NXF1, OAS2, OAS3, OAZ1, OCLN, ODC1, OGA, OGT, OPA1, OPHN1, OPTN, OR13C3, OR2B6, OR51E1, ORAI1, ORAI2, ORC4, OS9, OSBP2, OSBPL8, OSBPL9, OSER1, OST4, OTUB1, OVOL1, P2RX1, P2RY1, P4HB, PABPC1, PABPC1L, PAFAH1B1, PAIP2, PALLD, PAPLN, PARK7, PARL, PARN, PARP1, PARP10, PARP14, PARP9, PARVA, PATJ, PCBP1, PCNX4, PDCD4, PDCD5, PDE4B, PDE4D, PDIA3, PDIA4, PDIA6, PDLIM1, PDLIM3, PDLIM5, PDP1, PDXDC1, PDZRN4, PEBP1, PEF1, PELI1, PERP, PF4, PF4V1, PFN1, PFN2, PGC, PGD, PGK1, PGM3, PGRMC1, PHF20, PHF3, PHF8, PHIP, PHKB, PHLDA1, PHPT1, PI4KB, PIAS3, PIDD1, PIEZO1, PIGS, PIK3R1, PIM1, PIM3, PIP4K2A, PIP5K1A, PKM, PLA2G12A, PLA2G2A, PLA2G4C, PLAAT4, PLAU, PLEC, PLEK, PLEKHA7, PLEKHB2, PLEKHJ1, PLK2, PLPP1, PLPP2, PLPP5, PLPP7, PLXNA3, PLXNB2, PLXNB3, PMEPA1, PNKD, PNKP, PNN, PNP, PNRC1, PNRC2, POGK, POLD1, POLDIP3, POLR3C, POTEJ, PPA1, PPBP, PPFIA2, PPIA, PPP1R15A, PPP1R2, PPP2CA, PPP2R1A, PPP3CA, PPP6R1, PPP6R3, PRDX1, PRDX2, PRDX6, PREB, PRG2, PRKAA1, PRKACB, PRKAR1A, PRKAR2B, PRKCI, PRKD3, PRMT2, PROS1, PRPF3, PRPF39, PRPF6, PRPF8, PRR16, PRRC1, PRRC2C, PRSS23, PRSS3, PRSS8, PRUNE1, PRUNE2, PSAP, PSAT1, PSEN1, PSMA1, PSMA2, PSMA4, PSMA6, PSMA7, PSMB1, PSMB2, PSMB3, PSMB4, PSMB5, PSMB8, PSMB9, PSMC1, PSMC2, PSMC3, PSMC4, PSMC5, PSMD1, PSMD11, PSMD2, PSMD4, PSMD7, PSMD8, PSMD9, PSME1, PSME3, PSME4, PSTPIP2, PTBP1, PTCRA, PTGES, PTGES3, PTGS1, PTK2, PTMA, PTP4A1, PTP4A2, PTPN12, PTPN14, PTPN18, PTPN6, PTPRF, PTPRJ, PTPRK, PTPRO, PTPRQ, PTTG1IP, PUF60, PUM1, PURA, PURB, PXN, PYGB, PYGL, QRICH1, QTRT1, RAB10, RAB11A, RAB11FIP1, RAB11FIP5, RAB1A, RAB1B, RAB24, RAB27B, RAB2A, RAB37, RAB3B, RAB3IP, RAB6A, RAB7A, RAB8A, RABAC1, RAC1, RAC2, RACK1, RAD21, RANBP2, RANGAP1, RAP1B, RAP2B, RASD1, RASSF1, RASSF4, RBCK1, RBL2, RBM17, RBM3, RBM39, RBM47, RBM8A, RBMS1, RBMXL1, RCBTB2, RCN1, RDH11, RDX, REEP5, REXO2, RFX5, RGS1, RGS10, RGS12, RGS14, RGS16, RGS18, RGS2, RHNO1, RHOA, RHOBTB1, RHOC, RHOU, RHPN1, RHPN2, RIF1, RIGI, RIOK3, RIPK2, RIPOR2, RIPOR3, RIT1, RLN3, RMC1, RMND5A, RNASE4, RNASET2, RND1, RND3, RNF10, RNF11, RNF114, RNF115, RNF13, RNF130, RNF149, RNF19A, RNF213, RNF24, RNF7, RNH1, RNPS1, ROMO1, RORC, RPL10, RPL10A, RPL11, RPL12, RPL13, RPL14, RPL15, RPL18, RPL18A, RPL19, RPL23, RPL23A, RPL24, RPL27, RPL27A, RPL29, RPL3, RPL30, RPL31, RPL32, RPL34, RPL35, RPL35A, RPL36, RPL37, RPL37A, RPL38, RPL39, RPL4, RPL41, RPL5, RPL6, RPL7, RPL7A, RPL8, RPL9, RPLP0, RPLP1, RPLP2, RPN1, RPN2, RPS11, RPS12, RPS13, RPS14, RPS15, RPS15A, RPS16, RPS18, RPS19, RPS2, RPS20, RPS23, RPS24, RPS27, RPS28, RPS3, RPS3A, RPS4X, RPS5, RPS6, RPS7, RPS8, RPS9, RPSA, RRP1, RSF1, RSL1D1, RSRC1, RSRC2, RSRP1, RSU1, RTCB, RTN3, RTN4, RUFY1, RUNDC3B, RUVBL2, S100A10, S100A11, S100A7A, S100A9, SAAL1, SAMD3, SAP18, SAR1B, SARAF, SAT1, SBDS, SBNO1, SC5D, SCARB2, SCUBE2, SCYL3, SDAD1, SDC4, SDCBP, SDHA, SEC16A, SEC23A, SEC23B, SEC24C, SEC61A1, SEC62, SEL1L, SEL1L3, SELENBP1, SELENOF, SELENOK, SELENOM, SELENON, SELENOT, SELP, SENP6, SERF2, SERINC1, SERINC3, SERP1, SERPINA3, SERPINB1, SERPINB11, SERPINB6, SESN2, SETD2, SETX, SF3B1, SFXN2, SH3BGRL, SH3BGRL2, SH3BGRL3, SH3GLB1, SH3RF1, SHC1, SHC2, SHISA9, SHMT2, SIM2, SIPA1L2, SIRAL2, SIRT2, SKIC3, SKP1, SLA2, SLAIN2, SLC10A7, SLC12A1, SLC12A2, SLC12A7, SLC13A4, SLC19A2, SLC1A5, SLC23A2, SLC25A12, SLC25A3, SLC25A36, SLC25A39, SLC25A5, SLC2A12, SLC2A3, SLC30A9, SLC31A1, SLC37A1, SLC38A1, SLC38A2, SLC38A7, SLC39A1, SLC39A3, SLC39A6, SLC39A9, SLC3A2, SLC40A1, SLC44A2, SLC44A4, SLC4A2, SLC50A1, SLC5A6, SLC6A17, SLC9D1, SLMAP, SMAD2, SMAD5, SMAD9, SMARCA4, SMARCC2, SMG1, SMIM26, SMIM3, SMOX, SMTN, SNAP23, SNCA, SND1, SNN, SNRNP200, SNRPB, SNU13, SNX1, SNX22, SNX25, SNX3, SOCS2, SOD1, SOD2, SON, SORBS2, SORL1, SOX4, SP100, SPARC, SPATA20, SPCS2, SPCS3, SPDL1, SPICE1, SPINK1, SPINT1, SPINT2, SPO11, SPOCK1, SPON2, SPTBN1, SPTSSB, SQOR, SQSTM1, SREK1, SRGN, SRP14, SRP9, SRPK1, SRPRA, SRRM1, SRRM2, SRRT, SRSF10, SRSF11, SRSF3, SRSF5, SRSF6, SRSF8, SS18, SSBP2, SSR1, SSR2, SSR3, SSR4, SSX2IP, ST13, ST14, ST6GAL1, STAT1, STAT3, STEAP1, STEAP2, STEAP4, STIM1, STIP1, STK24, STK38, STN1, STOM, STOML2, STON2, STRN4, STT3A, STX17, STX19, STX3, STX7, STXBP2, STXBP5L, SUCLG1, SUCO, SUDS3, SUMF2, SUMO2, SUMO3, SUN2, SUPT5H, SURF4, SUSD6, SYBU, SYCE1L, SYNGR2, SYPL1, SYPL2, SYT14, SYTL2, SYVN1, SZT2, TAB2, TACC2, TACSTD2, TAF1D, TAF7, TAGLN2, TAL1, TALDO1, TANC1, TANGO2, TAOK1, TAOK3, TAP1, TAP2, TAPBP, TARDBP, TARS1, TASOR2, TAX1BP1, TBC1D10A, TBC1D32, TBC1D8, TBCB, TBL2, TBPL1, TBX3, TBXAS1, TCEA1, TCEA3, TCF25, TCIM, TCP1, TCTA, TEAD1, TELO2, TFF1, TFG, TGFB2, TGIF1, TGM2, TGM6, TGOLN2, THBS1, TIMCC, TIMP1, TJAP1, TJP1, TKT, TLK1, TLN1, TM4SF1, TM7SF2, TM9SF1, TM9SF2, TM9SF3, TMBIM1, TMBIM4, TMBIM6, TMED10, TMED2, TMED3, TMED5, TMED9, TMEFF2, TMEM109, TMEM11, TMEM123, TMEM125, TMEM140, TMEM185A, TMEM205, TMEM219, TMEM245, TMEM258, TMEM265, TMEM40, TMEM41B, TMEM45B, TMEM50A, TMEM59, TMEM63A, TMEM87A, TMLHE, TMPRSS2, TMSB10, TMSB4X, TMX4, TNFAIP3, TNFRSF12A, TNFRSF21, TNFSF10, TNFSF4, TNPO3, TOMM40L, TOR1AIP1, TP53INP1, TPD52, TPD52L2, TPI1, TPM1, TPM3, TPM4, TPP1, TPR, TPST2, TPT1, TRAF4, TRAFD1, TRAM1, TRAP1, TRAPPC12, TRAPPC5, TREML1, TREX1, TRIB1, TRIB3, TRIM16, TRIM38, TRIM47, TRIM58, TRIO, TRIP12, TRPM4, TRPM6, TRPV6, TSC2, TSC22D1, TSC22D3, TSKU, TSNAX, TSPAN1, TSPAN15, TSPAN3, TSPAN33, TSPAN8, TSPO, TST, TTC17, TTC3, TTF2, TTLL5, TUBA1A, TUBA1B, TUBA1C, TUBA4A, TUBA8, TUBB, TUBB1, TUBB4B, TUBB6, TUBGCP6, TUFT1, TUG1, TUSC3, TXN, TXN2, TXNDC8, TXNIP, TXNRD1, UACA, UBA1, UBAP2L, UBASH3B, UBB, UBC, UBD, UBE2B, UBE2D3, UBE2H, UBE2I, UBE2J1, UBE2L6, UBE2W, UBE4B, UBL4A, UBR2, UBR4, UCKL1, UCP2, UGDH, UGGT2, UGT8, UNC13B, UNC13D, UPF2, UPK3B, UQCR11, UQCRC1, UROD, USP10, USP15, USP16, USP18, USP22, USP3, USP33, USP47, USP54, USP9X, UTRN, UTY, VAPA, VCAN, VCL, VCP, VDAC1, VDAC2, VDAC3, VEZF1, VEZT, VIM, VMP1, VPS13B, VPS13C, VPS26B, VPS28, VPS50, VSIR, VTA1, VWA5A, VWF, WAC, WARS1, WASL, WBP2, WDFY1, WDR1, WDR13, WDR44, WDR45, WDR6, WEE1, WIPI1, WSB1, WWC1, WWC3, WWP2, XBP1, XPNPEP1, XPO1, XPO6, XPOT, XRCC5, XRCC6, XRN1, YARS1, YIF1B, YIPF3, YOD1, YPEL5, YRDC, YTHDF2, YWHAB, YWHAE, YWHAH, YWHAQ, YWHAZ, YY1AP1, ZBTB16, ZBTB43, ZBTB47, ZBTB48, ZC3H11A, ZC3H12A, ZC3H15, ZC3H3, ZCWPW1, ZEB2, ZFAND5, ZFAND6, ZFP36, ZFP36L1, ZFR, ZFY, ZFYVE27, ZFYVE9, ZG16B, ZKSCAN1, ZMPSTE24, ZMYM3, ZMYM4, ZMYND11, ZNF185, ZNF207, ZNF217, ZNF274, ZNF281, ZNF335, ZNF449, ZNF543, ZNF592, ZNF644, ZNF697, ZNF75D, ZNF761, ZNFX1, ZRANB2, ZSCAN26, ZYX
Column: 41467_2024_55140_MOESM10_ESM.xlsx-Figure_7D-GU-2_Genes_log10_RPM_1

Paper: PMC11696112 (part 2 of 3)
